Paper: PMC9072519
Gene lists read by software from the paper's tables and supplementary files (Rummagene). Names were converted to human gene symbols, whatever the organism studied; row order is not kept.

Column: 11356_2022_Article_19244.nxml--Gene_symbol
Caption: genes associated with PCOS, and their corresponding protein level dysregulation supports the observation (Table **1**)  List of genes targeted by BPA in the female reproductive systemKISS1GNRH1 (humans)Gnrh1 (mice)GNRH2 (humans)gnrh2 (fish)RETNAdipoQLEPIL-6IFNGTNFAIGF1IGF2IGF1R (Ra and Rb)ESR1ESR2LHCGRStARFSHRFSHBLHBCYP11A1CYP19A1CYP17A1HSD3B1AMHESRRGHSD17B (B1, B2, B3)PPARGINS
Genes (22): LHCGR RETN IL6 IGF2 CYP17A1 TNF KISS1 PPARG INS CYP19A1 FSHR HSD3B1 ESR1 CYP11A1 ESR2 LHB LEP IFNG FSHB IGF1 AMH ESRRG
